Paper: PMC11293744
Source: Rummagene, which extracts columns of genes from supplementary tables. Genes are given as human symbols even where the study used another organism, and not in the table's order.

Column: pone.0305858.s005.xlsx-Table_S4-Unnamed_12
Genes (102): ACOX1, ACSL1, ADAMTS7, ADAR, ADGRG7, AMZ2, ANGPTL3, ANGPTL4, ARFGEF3, ARHGAP20, BLTP3B, CASP14, CHAC2, CLDN1, CPT1A, CREB3L3, CTPS1, CXCL14, DAB2, DAPK2, DDX49, ECE2, EDA2R, EEPD1, EIF2B5, ELOVL6, FIBCD1, FILIP1, FMOD, FOS, FRY, FTSJ3, G0S2, GALR3, GCH1, GCK, GLO1, GRIK4, HECTD2, HIGD1A, HSPA8, HTD2, IGFBP1, IGFBPL1, KLB, KLF15, LARP4, MAP3K7CL, MMD, MRPS18C, MYOM3, NCEH1, NCLN, NECAB2, NIFK, NLRX1, OTOP3, PAPSS2, PCSK9, PFKFB1, PGP, PIGR, PNPLA2, PPA1, PPM1L, PPTC7, PSPH, RANBP10, RFLNB, RGS16, RPF2, RPL3L, RUNDC3B, SDC1, SEC23B, SGO2, SIDT1, SIK1, SLC13A5, SLC19A2, SLC24A1, SLC25A1, SLC25A42, SLC26A6, SNAI2, SOWAHA, SPDYC, SQLE, STEAP4, THBD, THRSP, TIMP3, TM4SF1, TM6SF2, TMED6, TMEM200B, TMEM268, TTC9, UBXN2B, YARS1, ZFYVE9, ZNF385B
